Source: Rummagene, which extracts columns of genes from supplementary tables. Genes are given as human symbols even where the study used another organism, and not in the table's order.

Genes (44): PRNP, FOXP1, CTH, SOCS2, INHBE, MXD1, TRIB1, ZC3H8, LMO4, YPEL5, CD55, CLCN3, ARRDC4, TRIB3, JAG1, ABCB1, C5AR1, VLDLR, ARHGEF2, AKAP12, WARS1, GRB10, TXNIP, LURAP1L, CARS1, CEBPG, DLC1, CEBPB, FRA10AC1, MAP1LC3B, LARP6, RGL1, IFRD1, LAMP3, KLF10, SLC7A11, EIF5A2, SPTBN1, RIOK3, SLC7A1, CBX4, ATF3, MAP1B, GPR83
Column: v1.xml-Table_1-Unnamed_1

Paper: PMC3119335
